Paper: PMC7802233
Source: Rummagene, which extracts columns of genes from supplementary tables. Genes are given as human symbols even where the study used another organism, and not in the table's order.

Column: 12944_2021_Article_1430.nxml--Unnamed_0
Caption: Mouse serum was collected at the end of the **1**  The results of ELISA between Sham, AS and EMPA groupTGTCHDLLDLIL-1βIL-6IL-10ReninAng IIALDNENPY
Genes (7): HSD11B1, IL6, TG, ELANE, NPY, IL10, ABCD1
